Paper: PMC9304914
Gene lists read by software from the paper's tables and supplementary files (Rummagene). Names were converted to human gene symbols, whatever the organism studied; row order is not kept.

Column: main.nxml--Gene
Caption: parent for four indexes, while no family genetic data were available for ten indexes (**Table 5**)  Variants in the previously reported genes implicated in CPHD/GHD in patients with congenital CPHDARNT2HMGA2CCDC88CCDONKIF14MAGEL2RBM28SHHWFS1CLCNKBIGSF10ALMS1CHD7IFT172L1CAMFGFR1KAT6ALAMB2GH1PITX2PNPLA6ISL1PROP1DCHS1HNRNPUROBO2TBC1D32GLI3LHX3
Genes (29): ROBO2, HNRNPU, KAT6A, HMGA2, KIF14, ARNT2, PITX2, DCHS1, L1CAM, PNPLA6, IFT172, WFS1, CCDC88C, ISL1, RBM28, CHD7, GLI3, CLCNKB, FGFR1, MAGEL2, TBC1D32, LAMB2, CDON, SHH, PROP1, GH1, LHX3, ALMS1, IGSF10
